Paper: PMC3766231
Source: Rummagene, which extracts columns of genes from supplementary tables. Genes are given as human symbols even where the study used another organism, and not in the table's order.

Column: 1750-1326-8-28.nxml--Genetic_subtype
Caption: The incidence of sALS is more in men than in women [1,**2**]  The genetics Of sALSAPEX1ATXN2CHMP2BHFENEFHSMN1SMN2PON 1,2,3PRPHVEGFPGRN
Genes (11): ALS2, ANG, FIG4, FUS, OPTN, SETX, SIGMAR1, SOD1, SPG11, TARDBP, VAPB

Column: 1750-1326-8-28.nxml--Gene; 1750-1326-8-28.pdf-11-Gene
Caption: The incidence of sALS is more in men than in women [1,**2**]  The genetics Of sALSAPEX1ATXN2CHMP2BHFENEFHSMN1SMN2PON 1,2,3PRPHVEGFPGRN
Genes (10): APEX1, ATXN2, CHMP2B, GRN, HFE, NEFH, PRPH, SMN1, SMN2, VEGFA

Column: 1750-1326-8-28.pdf-5-SPG_11
Genes (10): ANG, DAO, DCTN1, FUS, OPTN, SIGMAR1, TARDBP, UBQLN2, VAPB, VCP
